Paper: PMC8387854
Gene lists read by software from the paper's tables and supplementary files (Rummagene). Names were converted to human gene symbols, whatever the organism studied; row order is not kept.

Column: Supplementary_Data5.xlsx-Table_SIV-Unnamed_13
Caption: genes were identified that were significantly downregulated (<0.5-fold) or upregulated (>2.0-fold) (Tables I and **SIV**)  Supporting Data
Genes (117): ACSL6, ADGRG7, ADM, AIFM3, AMOTL2, ANO1, ARL14, ATP2B4, ATP8B3, CACNB4, CAMKK1, CAV1, CCN1, CCN2, CDK15, CDK19, CERKL, CITED2, CLDN18, CMKLR1, COL5A1, CPE, CRYGC, CSRNP3, CXCL1, CYP26C1, CYSLTR1, DOCK4, DOK7, DYNLT4, EDN1, EGFR, EPHA2, FBXW10B, FOXQ1, GALNT5, GJB3, GNGT2, GPR37L1, GRPR, GULP1, HDAC5, IGFBP3, IL1RN, KCNK9, KCNMB4, KDR, KLF2, KRT28, KRT34, KRT39, KRTAP1-5, KRTAP3-1, LAMA3, LGSN, LIMCH1, LIMS2, LMO1, MAFF, MEIS1, METTL6, MXRA7, MYL9, NCKAP5, NT5DC4, OPN1SW, OR1S2, OR4C15, PABPC1L2B, PAG1, PDGFB, PLK2, PNLIPRP2, PPP1R15A, PTPN20, PTPRO, PTPRR, PXDN, RGCC, RHOA, RHOB, RIIAD1, S100A2, SCARA3, SEMA3C, SH2D5, SH3RF1, SLC1A3, SLC26A1, SLC26A9, SLC2A14, SLC2A3, SLC36A1, SLC4A4, SLC6A20, SMIM24, SMPX, SNX22, SP5, SPANXA1, SPIN3, SPTSSB, SSUH2, STK31, SWAP70, SZT2, TAGLN, TAS2R45, TM4SF1, TMCC3, TMEM270, TNNC1, TRIAP1, WFDC2, WWTR1, ZDHHC20, ZG16
